Paper: PMC8885822
Source: Rummagene, which extracts columns of genes from supplementary tables. Genes are given as human symbols even where the study used another organism, and not in the table's order.

Column: 41598_2022_7305_MOESM4_ESM.xlsx-HLA-A02_06-gene
Caption: normal cell DNA derived from Case 3 colorectal cancer tissues. Whole-exome sequencing first revealed 1**2**  Supplementary Information 4
Genes (658): A1CF A2ML1 A4GALT ABCA1 ABCA7 ABCC9 ABCD3 ABCD4 ABHD8 ABITRAM ACAD8 ACADL ACKR3 ACSL3 ACTL6B ACY1 ADAM20 ADAM21 ADAMTS18 ADAMTS2 ADAMTSL1 ADCY5 ADCY9 ADGRL1 ADGRL4 AGER AGO4 AGTPBP1 AHNAK2 AIMP2 AK8 AKAP8L ALKBH2 ALPK3 ANGPTL2 ANK1 ANK2 ANKH ANKRD2 ANKRD28 ANKRD30B ANKRD52 ANXA13 AP1G2 APBB1IP APOB APPBP2 AQP3 ARAP1 ARHGAP1 ARHGAP27 ARHGAP39 ARHGEF33 ARSF ARVCF ASB18 ASCL3 ASS1 ASTN1 ATF7IP ATG2A ATIC ATN1 ATP11A ATP11C ATP2B2 ATP7B ATRX B3GNT9 B4GALNT4 BACH2 BAZ2B BBS2 BCS1L BICC1 BICRA BIRC6 BPIFC BRAF BRMS1L BSN BTG3 BTN3A1 BYSL C12orf56 C12orf76 C19orf44 C2CD5 C8G C9orf72 CACNA1A CACNA1D CACNA1G CACNA1H CACNB2 CAD CALB2 CALCOCO1 CARNS1 CC2D1B CCDC141 CCDC17 CCDC60 CCDC88C CCHCR1 CCL28 CCNYL1 CD93 CDC42BPG CDH1 CDH26 CDH5 CDK5RAP2 CDRT4 CELA2A CELSR2 CENPE CFAP46 CFI CHD8 CHFR CHRNB2 CHST5 CHST8 CHTOP CIMAP1D CIRBP CLASP2 CLDN10 CMIP CNDP1 CNGA4 CNOT3 COMT COQ8A CPAP CPEB3 CPNE1 CPSF1 CPT1A CPXM1 CRACDL CRELD1 CRTAC1 CRYBB3 CSGALNACT2 CSH2 CSPG4 CTNNB1 DAB2IP DAGLA DAPK1 DCAF4 DCHS1 DCHS2 DCLK2 DCST2 DDIAS DDX20 DDX39A DDX54 DENND2B DERA DGAT2L6 DHH DHX30 DHX36 DIP2A DLGAP1 DMTF1 DNAH1 DNAH10 DNAH14 DNAH17 DNAH2 DNAH3 DNAH7 DNAH8 DNAH9 DNAI2 DNASE1 DNM3 DNMT1 DOT1L DPP9 DPPA3 DRD4 DSCAM DUSP7 EDC3 EDN3 EFTUD2 ENPP6 ENTPD2 EP400 EPB41L4B EPG5 EPHA6 EPHB2 EPHB4 EPHX4 ERCC2 ERN1 ESRP2 ESRRA EXTL3 FABP6 FAM149B1 FAN1 FARP1 FAT4 FBXW7 FCGBP FGD3 FGFBP2 FHIP2B FLNB FLYWCH1 FNDC1 FNIP2 FOXM1 FREM2 FRMPD2 FRS2 FSTL4 FZD7 GABBR2 GABRA2 GABRA5 GATA5 GCN1 GET3 GFI1B GFOD1 GFRA1 GLB1L2 GLIS3 GLP1R GNB3 GPBAR1 GPR88 GPRC5A GPT GPT2 GRB7 GREB1L GRIK2 GRM3 GRM5 GSTA4 GUF1 H2AC25 HAL HDGFL2 HECTD3 HECTD4 HEXD HGSNAT HIC1 HIP1R HK3 HPS1 HSPA1L HSPG2 IDI2 IFIH1 IFRD2 IL20RA IL7R ILF2 INHBC INPP5J INPPL1 INSYN2A IQGAP2 ITGB4 ITGB5 ITPR3 ITSN1 JAK3 KAZALD1 KBTBD7 KCNC1 KCNG1 KDM2B KDM5D KIAA0753 KIAA1217 KIAA1549L KIF13B KIF26B KIF2B KLC3 KLHL1 KLHL18 KLHL26 KLHL35 KLHL5 KMT2A KRTAP16-1 LAMA3 LAMB2 LANCL1 LCN15 LCOR LMOD2 LOXHD1 LPL LRFN2 LRFN3 LRFN4 LRP1B LRRC4B LRRC75B LRRK2 LRSAM1 LRTM3 LUZP1 LVRN LZTR1 MAF1 MAN2B1 MAP2K3 MAP3K10 MAP3K13 MAPK10 MATR3 MAU2 MDGA1 MDGA2 MDH2 MEA1 MECOM MED23 MEIOC MFSD6 MIA3 MIB1 MIEF2 MIOS MLH3 MOB3A MOCOS MRPL39 MRPS14 MRS2 MS4A10 MSANTD1 MTBP MTERF3 MTMR11 MTOR MTSS2 MTX2 MUC16 MUC5B MXRA5 MYBL1 MYH15 MYO1C MYO1F NALF1 NCLN NDNF NEK6 NID1 NKPD1 NLGN1 NLGN4X NLRC3 NLRP12 NLRP8 NMT1 NOC4L NOL6 NOP56 NOS3 NPAS2 NPHS2 NPY5R NRBP2 NSD1 NSF NTM NTMT2 NUDT7 NUMBL NUP210 NXPE1 OBSCN OGDHL OR1L6 OR2H1 OR4C6 OR52B6 OR5C1 OR7C1 OR7E24 OR7G3 OSGIN1 OTULIN P2RY4 P3H2 P3H4 PANX2 PARP4 PAX8 PAXBP1 PC PCDHA10 PCDHA13 PCDHA6 PCDHA9 PCDHAC1 PCDHB15 PCDHB16 PCDHB3 PCDHGA11 PCDHGA3 PCDHGB5 PCNX1 PCNX3 PDCD7 PDE2A PDE3B PDHA2 PDS5A PEX5L PHF12 PHF19 PHKB PHLPP1 PHTF2 PIDD1 PIGO PIK3AP1 PIK3CD PKD1 PKD2L1 PKHD1 PLA2G4B PLEC PLRG1 PLXNB2 POC1A POFUT3 POLRMT PPL PPP1R13B PPP1R18 PPP2R3A PPP6C PRAM1 PRF1 PRKCD PRMT6 PRPF6 PRPH2 PSAP PSMD1 PTBP1 PTCH1 PTGER2 PTGFRN PTPN14 PTPRS PUDP PWP1 PXDN QSOX1 QTRT2 RAB40B RAB44 RAC2 RAPGEF1 RARA RASA4 RBM11 RBM17 RBM47 RCBTB2 RCN3 RELN RERE RET RFT1 RFX2 RIC1 RNF213 RNF223 RPL18A RPL19 RPL4 RPS5 RRH RSPO4 RTEL1 S1PR1 SALL1 SATB2 SBF1 SCAP SCN11A SCUBE1 SEMA3F SEPTIN9 SETBP1 SETD1A SEZ6L2 SH3BP1 SHTN1 SIDT2 SIK2 SLAIN1 SLC16A5 SLC19A1 SLC24A4 SLC27A1 SLC29A3 SLC2A4 SLC32A1 SLC35A4 SLC49A4 SLC4A3 SLC66A1 SLC6A17 SLC6A4 SLC8B1 SMAD2 SMAGP SMARCA2 SMG6 SMG8 SNW1 SOCS5 SOX14 SOX3 SP6 SPAG17 SPATA31D1 SPEG SPG7 SPNS2 SPSB4 SRA1 SRCAP SSTR4 STAG3 STAM2 STT3A SUSD4 SYNE1 SYNGR3 SYT17 TAAR6 TAS1R2 TAS1R3 TBC1D10A TBC1D10C TBC1D15 TBC1D32 TBL3 TCF3 TENM3 TESC TESMIN TET1 TEX264 TFAP2B TGFBR2 TGM1 THBS2 THNSL1 TM4SF19 TM4SF5 TM6SF2 TMC5 TMEM120B TMEM163 TMEM8B TMPRSS9 TNC TNFRSF4 TNN TNR TOB2 TP53I13 TPSD1 TRAF7 TRIM67 TRIOBP TRPC7 TRPM2 TRPM7 TRPV2 TRPV4 TRUB2 TSHZ3 TSPAN33 TSPYL4 TSSK6 TTC21B TTC28 TTC39B TTC39C TTN TUBA3D TYMP UBOX5 UCKL1 UGGT2 UNC45B UNC5A UQCR11 USP43 UVSSA VCL VPS18 VPS35 VPS37B VWA1 WARS2 WDR20 WDR24 WDR36 WDR62 WDR90 WHR1 WRAP53 XKR7 ZAR1L ZBED1 ZBTB40 ZBTB7A ZBTB7B ZDHHC12 ZFHX2 ZFHX3 ZKSCAN2 ZMIZ2 ZMPSTE24 ZNF205 ZNF219 ZNF239 ZNF283 ZNF365 ZNF532 ZNF541 ZNF562 ZNF623 ZNF671 ZNF701 ZNF816 ZNF837 ZNF865 ZNF875 ZNF90 ZZEF1

Column: 41598_2022_7305_MOESM4_ESM.xlsx-HLA-A24_02-gene
Caption: normal cell DNA derived from Case 3 colorectal cancer tissues. Whole-exome sequencing first revealed 1**2**  Supplementary Information 4
Genes (167): A2ML1 ABCD3 ACAD8 ACKR3 ACTL8 ACY1 ADCY5 ADCY9 ADGRL1 ADGRL4 AGO4 ANKH ANKRD52 ANO6 APOB AQP3 ARSF ATP2C2 B3GNT9 BPIFC BTG3 C8orf82 CARNS1 CASP1 CCNYL1 CHD8 CHRNA6 CLDN10 CNDP1 CNOT7 COPB1 CPAP CPEB3 CPEB4 CRACR2A CSH2 CSPG4 CSRNP3 CTDSP1 CYP4X1 DCP2 DDX20 DDX39A DGAT2L6 DHX36 DNAI2 DPPA3 DSG4 ENPP6 ENTPD2 ERN1 FARP1 FEN1 FZD7 GBA2 GDNF GLIS3 GRB7 GREB1L GRM3 GRM5 GSTA4 GUCY1A1 GUF1 HIC1 HK3 HOXC6 IDI2 INHBC ITPR3 KBTBD7 KCNG1 KDM2B KDM4B KIAA1217 KIAA1549L LRRC4B MAN2B1 MAP3K1 MAP3K13 MAPK10 ME1 MED23 MFSD6 MOB3A MRPL49 MYO1A NCLN NCSTN NID1 NPAS2 NPHS2 NPY5R NSUN5 NUP85 NXT1 OBSCN OGDHL OR52B6 OR5C1 OSGIN1 P2RY4 P3H2 P3H4 PCDHGA11 PCNX1 PCNX3 PKD2L1 PLA2G4B PLCG2 PLXNB2 POFUT3 POLRMT PPP1R13B PSAP PSD3 RARA RBM11 RCBTB2 RCN3 RELN RFT1 RIC1 RNF123 RNF125 RNF213 RNF223 RPL7 RUNX1 S1PR1 SCAP SDK1 SETD1A SIDT2 SLC16A5 SLC19A1 SLC32A1 SLC35A4 SLC4A3 SMARCA2 SMG8 SPATA31D1 SPEG SSTR4 STT3A SUSD4 SYNE1 TAAR6 TAS1R3 TBC1D10A TESC TGFBR2 TMC5 TMEM120B TNIK TOB2 TRPV4 TSSK6 TTC21B TTN TYMP VPS26C VPS35 ZDHHC12 ZKSCAN2 ZMPSTE24 ZNF875
